Paper: PMC8626465 (part 2 of 5)
Source: Rummagene, which extracts columns of genes from supplementary tables. Genes are given as human symbols even where the study used another organism, and not in the table's order.

Column: 41598_2021_2463_MOESM5_ESM.xlsx-DMR_VF-Unnamed_2
Caption: the lowest number. Out of the 11,299 DMR, virologic failures and EC accounted for **4**  Supplementary Information 5
Genes (2197): OR2L3, FBXW11, KLHDC4, COL21A1, EMC1, KEL, GPRC5D, OR2F1, RIMS1, MINDY1, LSP1, GRHL2, PAQR3, VDAC3, CELF6, CELSR2, INTU, ENPP6, ABCA9, LRP1, ABTB3, TDRD1, GREB1, ACY1, FLVCR2, RASSF2, MYO1B, PPP2CB, TNS1, ABLIM1, METTL24, PXDNL, LGR4, KCNN4, SLC7A13, ANTXR1, TENM4, PRELID1, STMN3, MPPED2, DCDC2C, PLXNA2, ADAP2, RNASEH1, NR4A2, CAMKMT, NAV1, FOXP1, SGMS1, IKBKE, SNX10, PARK7, TAB2, ETNPPL, RAB40A, IQSEC1, UHRF2, H4C8, DHFR, PCK1, PTK2, STRA6, CFAP61, CD36, ANXA3, UTRN, MOV10, JMJD6, PRSS38, CCR5, RGS17, TNIP1, SH3TC2, FOSL2, GNLY, BPGM, FASTKD4, NPAS3, OTOF, PSTPIP2, DCSTAMP, IGF1R, ADAMTSL2, ABCG1, PTPMT1, DCTD, TBX21, EVL, EEPD1, PLEKHO1, APLN, GRIA1, THOC2, SPDL1, FHIP1A, EBI3, SOX10, UGT8, TMEM163, SLC41A2, TMEM245, STK40, FAM170A, NAA50, CD44, TRIM10, CD59, SLITRK2, CAPN13, KIF18B, RTRAF, OR6B3, GRIA4, TRAF1, DUOX2, POGZ, PRDM16, ZEB2, SPON2, IWS1, ATP6V0A2, CYP4F8, PPP6C, PDE10A, VN1R4, LRRFIP1, EEF1A1, PAMR1, ACSL5, SIGLEC7, LAPTM5, DTX3L, MCOLN2, ACTN2, STAT3, BEND6, CLDN16, LYAR, STAMBPL1, A4GNT, CENATAC, PRTFDC1, TMEM39A, ACSL1, TSPAN8, FRAS1, ACBD3, INPP5A, KIAA0930, RAB27B, NAALADL2, KIFC2, CIAO3, EBF4, CST7, UBE2N, MAP1LC3A, CACNA1E, DEFB110, TIMP2, AASDHPPT, CASP10, BUB1B, PLS3, MATN2, HMBS, ACSM5, MYOZ3, SMG6, IGDCC3, RXRA, PCSK6, RRAS2, AXIN1, CPNE6, TNN, HYDIN, ALDH3B2, WDPCP, GRAMD1B, ADAM32, BTN2A2, WDR46, CCM2, ZNF496, DMTN, CLIP2, RAB27A, CNGA1, EYS, SPOCK2, MAGEC3, DPYS, DNAJB12, OLFM4, TUBA1C, GADL1, RAET1E, ANP32E, FMO2, ST6GALNAC1, LETMD1, SERPINA10, CSMD2, SIPA1L2, NMRK2, SRSF7, RUNX2, KIAA1755, EVC, AP2A2, FHIP2A, CDH5, CDKN1A, UBA3, NYAP2, CD109, KAZALD1, ARHGAP25, ANKDD1A, LIPC, ARSL, DLK1, RSU1, OGDH, PRKD1, NOTUM, PRR16, CD274, SVOPL, KCNIP3, HLA-DQB1, ITGB7, MYOCD, BTBD3, COL28A1, TRIM40, DRC9, DCBLD2, AK9, TRPM2, SRRM3, AMZ1, TMC1, CLCC1, STT3A, CD40LG, KCNF1, MREG, LAMA4, SLC1A2, LYST, ARHGAP39, CGRRF1, PSMB9, ADGRB2, PLD4, PLXNA4, CHCHD4, SGCD, TMCC3, NEB, TMEM200A, FMO1, NCAPH, SNX31, ORC2, LRMDA, SYNDIG1L, SDK1, NEK7, THUMPD2, FOXO6, INSC, CHORDC1, NDRG2, CLEC2D, RAI1, NELL1, IGF1, EFNA3, HUWE1, IL23A, SORCS1, GDI2, TMEM184A, PPIF, NRP2, CCDC136, ALCAM, CACNA2D1, OGFOD3, JARID2, GEN1, BCOR, ATE1, ALPI, MID2, SCO2, CYP2C9, PHF24, SPTB, NDST1, EDN1, ARPP21, NCEH1, SDCCAG8, RSRC2, FPR2, GOLGA7B, EIF5, ABCA4, REPS1, SLC1A5, LRRCC1, OPCML, CAPN12, ZNF385B, SERINC5, LDLRAP1, PLAAT5, UBE2Z, SLC5A9, MMP13, MYO18A, SBSPON, RPL3, RAP1GAP2, NRG1, PTP4A2, KCNH4, SAFB2, MYOC, NPM2, SVIL, CLASP1, FLNA, ANXA1, SMAD3, BEND7, MBNL2, JPH3, HLA-DPB1, RXFP1, EPHX1, CARD19, TENM2, OMA1, PHTF1, CIAO1, MYOM1, FAT3, IL17RB, EIF3E, ATP1B3, BOP1, DIO1, TMEM131L, SLC44A3, ARHGDIB, GNG10, RBPMS, TTC23, C16orf82, KCNMB2, UMODL1, BHMT2, EPHA4, CABP2, PDXK, XPC, ACTN1, SORL1, MICALL2, MATN1, ARHGEF38, AHNAK, STAC2, GUCA2A, RGS3, WIF1, CFAP99, GSN, CHD5, HSPG2, LRP2, CDH6, CD8A, LMNTD1, AKAP6, MAGEB17, CDC42SE2, PDE4B, SYNJ1, TEKT3, ADGRF5, ELN, CEP170, NEURL3, KCTD10, BMP8A, SH3BGRL3, CHRD, MECR, UXT, RANBP3L, RCHY1, MAB21L4, PADI1, CLXN, AIM2, PRUNE2, ASB5, TGFA, SDK2, IFT46, PI16, XYLT1, PLD5, FBXO31, EPB41L1, S100P, SESN1, BAZ2B, RNF175, MYOZ1, BST2, SLIT3, ARID1B, MXRA7, SPTLC3, FGF18, NOX3, ATP2B3, ZNF84, PDIK1L, SLC22A10, ST7, INTS1, SLC6A3, CMC1, DEUP1, EIF2S2, POU6F2, HOXA10, PRRC2A, OCM2, AOC3, ZFHX3, TESPA1, CCDC90B, DPYSL2, TAP1, HELZ, MOK, RAB8B, CYP1A2, PRPF19, CCND1, LARGE1, KLHL29, C1orf87, RNF4, ESM1, STRC, PKHD1, MGAT3, TMEM150A, CR2, SEMG1, LIPN, MYO3A, PHIP, ATP2B4, SH3BP1, ACSL6, IRAK2, PLEKHH2, HMCN1, PPARGC1A, AHR, PABPC4, FYB1, SYT14, CORO2B, EDRF1, SYBU, CLDND2, GEM, KRT13, ST8SIA4, MRPS10, OR52N2, C2orf80, TNFRSF8, MAP4K4, ZPBP2, LYZL4, ETV3L, TTC38, UTS2B, CIITA, PTPN4, POLE, MIER1, AKR1B15, APOL4, IER5L, RBPJ, INPP5F, KAT6B, CARMIL1, KDM3B, LDHA, SH3PXD2A, SLC44A2, RGS13, CCNG1, TGFB3, TAFA2, NPBWR1, CASP7, MX1, HLA-DPA1, SARDH, ARK2C, LRIG3, PCBP3, NKAIN4, AIFM2, RHBG, MYO7A, SPPL2B, UBTD1, CAVIN3, PM20D1, HIC1, RNPS1, RNF111, XRCC2, ARFGEF2, PHYHIP, STAT5A, KIAA1217, ABLIM2, ITPR3, SUN3, GTF3C1, EHBP1, NOP56, COL1A2, CD244, PSD3, ARHGAP44, BMP1, HTRA1, MYEOV, FSTL1, RTP5, MAP3K6, SNX22, EPB41L2, LRIT1, TBC1D23, CDH8, SGK2, CTBP2, BHLHE40, SLC11A2, COL11A2, OR2T8, DTX4, CXCL12, CHRNB3, ZFAT, FCRL6, C7, ZMIZ1, HIPK2, TFPI, SH2D4A, MYOM2, SNRPD3, CD6, TEX29, SFSWAP, RERG, CAPN1, ZNF415, ZMYND8, FANCE, WDR19, FGFR2, DNAH10, LY6H, KIF26B, DCUN1D3, CNTN5, THBS2, TMEM40, DIP2C, CST2, GRIN2D, GRIN1, HNF1B, TNXB, PROM2, IFT27, SEC23A, ATP6V0A4, SPART, TINAG, COL22A1, BIN1, NPBWR2, SLC7A10, CYFIP1, WDR72, ADORA2A, MARS2, ST6GALNAC5, GLI3, DLG1, GALNT5, ALDH3A2, LY9, TC2N, PAG1, SOX6, MSLN, SREBF1, CC2D2A, EIF2S1, GSDMD, FRMD5, LSM5, SCARF2, ANGPT2, CADM1, ADGRB1, GAB1, PNMA5, OR6Q1, TRPS1, SARAF, RACK1, MED18, PIP, OR1J2, SERPINE3, EXOC6B, FOXN3, TRAPPC3, DDR1, IGFBP7, EBF1, SDC1, BMAL2, TRIM14, SFT2D2, OR10H2, CELSR3, PLXNB1, DPP6, STK17B, MAPKAPK2, ZNF827, AJUBA, TANC1, SLC22A23, PRL, GPR78, ZAP70, HORMAD1, FMOD, NCAM1, CHLSN, TCEAL6, CHI3L2, FABP6, TRAF2, SKI, METTL2B, CDH23, SHISA9, OR14A2, KRTAP5-7, COL5A1, TNS3, DDO, PYGL, NEIL3, BCL11A, SMTNL2, HYOU1, CCL5, RNF167, LPO, PSORS1C2, SEPTIN12, PRRX1, CPQ, THRB, EHD2, DNAI1, CCL13, SACK1F, FHIP1B, ABCC8, SCN4A, EFCAB14, GHRH, OR2T2, RUNX1T1, CD9, SLC3A2, ADRA1B, ATP8B4, WDR1, KCNMA1, ARHGEF12, YJEFN3, SEM1, RCL1, SERPINA2, DDI2, ITIH4, PNOC, STPG1, MAN2A1, MCC, ZDHHC14, TRIO, TLN2, SHH, RPL13, GP2, TAS1R1, PTTG1IP, INPP4A, CPO, NLGN1, P2RX4, CLEC1B, ZMAT4, RIN3, CASR, CUL3, HOXB3, SP140, CAST, DLGAP2, ZNF516, SARM1, TAP2, RAMP3, SHC3, RSPH6A, PRSS21, USP43, TTC7B, PAK5, KLF6, LIPK, TPO, TRPM1, EOMES, CD82, VAT1L, DCAF13, S100A7A, KCNMB4, TNFRSF21, DSG1, CCDC9B, LAMC1, NTM, AUTS2, NINJ2, PHYHIPL, ALAD, CENPF, ADGRD1, ASPRV1, TRIM31, TMEM132A, SGPL1, PNMA8A, ZC3H12D, GPAT3, NEBL, PIK3CB, SLC35F1, TMBIM1, CHCHD6, NPTN, SPMIP5, SERGEF, CLDN2, SLC43A3, NUTF2P4, FAIM2, ABCA2, NFIX, PPDPFL, CCNL1, KCNJ6, KDM4B, ZNF233, CCDC66, RGCC, TUBGCP3, HLA-C, OSR2, KLHL30, DRC5, ARHGEF10, SYTL3, MTUS1, SMOC2, PLK2, KNDC1, PARD6G, PCGF2, MARCKSL1, BMPR1A, STK25, GNGT2, AGRN, VGLL3, LIMS2, COL23A1, DYNC1I1, ERBB3, NWD1, SLC16A2, IL1R1, APOBEC3G, ARRDC5, ZC3H12C, PKM, SLC12A7, GNGT1, ANKRD18B, EDDM3A, PPP6R2, MUSK, AKT3, PLAT, AKAP12, PSMC3, NASP, WNT5B, XCL2, MTCL1, ATG13, FGR, BCL10, ARHGAP11B, RSAD2, CSF3R, HLA-DMA, TGFBI, DDX24, C16orf78, HOXA4, ASAP3, RASSF8, KLRC4-KLRK1, ODF1, SPSB4, ENDOV, ADCY7, TMEM154, CLCA1, ZSCAN2, DIABLO, ANKMY1, PPFIA4, SF3A2, COL27A1, PLA2G4F, LDLRAD1, ZNF215, CPZ, ZBTB16, KDM2A, IFI44, SEC31A, PGK2, TTC3, SLC9A2, ATP5MC3, SERPINB8, CALR, RAB11FIP1, KRT74, NPAS2, PROK1, PCSK5, ADPRH, FLT4, SCNN1A, RNF138, CYP11B1, RIMS2, ZNF217, UVRAG, RPS6KA2, MAPK1, SLC5A5, LNX2, ETNK2, VOPP1, LACRT, BANK1, NKX6-2, CCDC197, MROH7, FAM151A, PHLDB1, BMP15, PPARGC1B, EPS15, KCNC3, CLDN12, IGSF5, YIPF7, ZBTB38, SCN7A, MED10, ST8SIA6, PTP4A3, GTPBP4, OTOL1, PROSER2, SNX24, ZNF853, AGPAT3, IDH2, DYRK4, RNASET2, PSMD1, CCL14, ITIH5, LINGO1, MGAT1, TNFRSF1A, GMNN, AIFM1, RASA3, PLXND1, DYNLT1, DPYSL3, CAMK2B, SYCE1, SLC1A1, FRMD4B, ATG5, STK36, LSAMP, RET, PINK1, AGPAT5, CREM, ZNF121, ATP2B2, LARS2, MCM4, CHRM1, RYR1, CDC5L, ARSG, PLXDC2, BCAT1, SLC52A3, SLC25A13, SERINC2, NTN1, ANK2, PMS1, CALB1, NALCN, OTX1, CRISPLD1, LPCAT1, CRAMP1, SORBS1, RPS9, H3C2, HOXD11, RCCD1, PTBP2, GLCCI1, ARHGAP6, VWF, DNAH2, U2AF2, HLA-DRA, UNC5C, LAMB4, FNDC9, LRRC14, SLC17A8, CDH16, SLC7A7, PCDHB10, METTL14, RAPGEF4, RPS6, NCOA2, UPF3B, TRPC1, CHSY3, IFNW1, UCN, AQP1, GRID2, KCTD15, LUZP2, PLAC8, CRTC3, IFI44L, LRRC8D, IFNG, EXT1, NUMA1, CYTH1, PPFIA1, MEP1A, SH3RF1, TBC1D8, CFAP97D1, RAB22A, THRA, MICAL2, TUB, DENND2B, SLC67A1, PLCL2, PDE4DIP, ALOX15, ITSN1, LCN6, SGK1, MBNL3, AHRR, ETV6, ARHGEF17, RELN, GPX8, MMP20, DCST2, PSMD12, FARP1, DLG4, GAPVD1, TRPV4, SPAG16, GINS1, TAS2R60, MRPS22, ACYP2, EHD3, TNFRSF19, ATXN7L1, CRBN, FRY, MTFMT, SLC25A28, PDIA6, EHBP1L1, KHDC1, DNAH17, RPL21, SLC13A4, TNFAIP8, DBH, FCAMR, FAM167A, SETDB2, FBXO5, PACC1, SLC38A10, ZNF662, FMNL3, LRRN2, AGAP3, CDK15, MRPL58, ITIH3, SLC30A8, POLR1E, HIVEP3, PTGFRN, KY, P2RX6, EPHB2, RPL13A, ISG20, KANK4, COL1A1, WDR76, GABRA2, RPL8, KLRK1, IFRD1, MNT, PYM1, ARB2A, DST, FZD1, CREB3L1, LRG1, RHBDD1, CCN5, TRPM3, ADD2, SURF4, STAP1, KALRN, AOX1, CAMSAP1, FUT6, IPCEF1, SIGLEC12, AWAT2, ZBTB17, NFIA, IZUMO1R, EFS, POMT2, TREX1, P2RY6, COMMD3, ICA1, MYBBP1A, ASCL5, ALDH1A2, ACAD9, DLGAP5, NPEPL1, LHFPL2, SEPTIN4, RNF212B, VPS35L, SLC4A5, METTL8, CLPB, AP3B1, PON1, NSD2, NFAT5, EMID1, MS4A3, EFNB2, AMMECR1, SYNGR3, CLIC5, MAEA, VWA3B, MARCO, HEXB, RAB17, AIFM3, POM121L2, SLC6A18, SEMA3E, PPM1H, GATA3, CCL8, PTPRN2, MORC2, SPEF2, DNAH5, CEACAM19, FEM1C, ADORA3, CLDN9, DNAJB14, EGFR, COQ2, MEGF8, LRRN3, CCDC33, HIBCH, TRPC7, ARSI, C1orf94, DNAJC6, FBN2, MPO, KIF17, SRGAP3, MBD3, COL6A3, ST6GALNAC3, IFIT1, IGF2BP2, CRACD, NT5C1A, CDCA7, TNFAIP3, LAYN, DDRGK1, SEZ6, UBR3, FARP2, KCNIP2, STX8, MLIP, MYMK, ZNF157, ADAM33, COL12A1, GPC5, EIF4A2, IL17REL, FSBP, EPHA2, PGBDF, ING1, DEFB1, LRRC4C, MS4A13, CAMK2G, PTRHD1, PADI4, COL14A1, NCF4, NOSIP, RD3, OR1A2, C20orf204, GPX4, CHMP7, MATN4, ZNF773, DENND2D, TMEM132B, ADAMTSL1, COL24A1, SYNGAP1, TRIM4, MATR3, PDXP, KIT, DIP2A, PTK7, HLX, ELAPOR1, OR5B17, VIPR2, CDKN2C, CHD6, UMOD, NABP1, ETS1, ST3GAL2, SEC16B, NIPAL3, PDGFRB, ZBTB43, FOXK1, TREML2, TRPV6, CSAD, NAV2, FBXO16, RPS6KA1, SLC9A3, TFF3, MYH9, TJP1, ANO7, CLN5, TMPRSS4, STOX2, EML1, WIPF1, RPL6, GRIK3, XXYLT1, CD1C, CIT, NCS1, RNF217, TSSK6, APC2, PTPRF, IMPDH1, FOLR3, KCNN1, GLIS3, OLAH, MCF2, C1orf116, DAGLB, ZNF76, LEFTY1, PHLDB2, SRPRB, ARIH2, CDK18, NKX6-3, PCNX2, ISG15, FAM89B, PDE8A, KIF20B, ZC2HC1B, PDHA1, MARK3, SELPLG, FECH, CYFIP2, AVL9, TNFRSF9, TBKBP1, KRTAP1-5, ASAP1, C4orf51, RNASE13, FAP, SPMAP2L, CLEC5A, ACVRL1, LPP, HCFC2, PVALB, ASB3, SLC35D4, TNIP2, MRGPRX2, GPR162, APBB2, HTN3, FBRSL1, ADAM22, TF, TGFBR2, SOWAHB, MTRR, MMS19, SLC13A3, FAM124B, LITAF, RNF123, PRCC, IGFBPL1, TUT4, GDPD2, AARD, SMURF1, DAB2IP, PRR12, LDHB, NFASC, PKHD1L1, CLEC19A, TRDN, SLC5A12, GCK, ZNF148, SLC22A24, GALK2, PKP3, TIFAB, CSMD1, TBX3, PER2, CC2D2B, DENND5B, RNF32, MALRD1, SLC8A1, LIMD1, NEDD9, GSPT1, KIF2C, COL4A5, STEAP2, SH3PXD2B, ETFB, MUC21, SCNN1G, GALNTL5, PFKFB3, CBLL2, CYP2D6, CFAP45, SMPD4, RGS10, DESI1, EIF2AK3, PALM, KRCC1, WLS, MEGF6, SIRAL2, SACK1C, PRKCH, NIM1K, ASCC3, PRR5L, CACHD1, FAM13B, HACD3, JAKMIP1, GATA4, MLKL, RASSF10, SYCP2L, ASAP2, LCE2A, MTUS2, BTNL9, GAREM1, NHSL1, TULP2, PKD1L1, CAPN2, OR52K2, FBXW7, SGCA, RDH16, PRTG, CPS1, RSRP1, BFSP2, NXPH3, NSG1, KLC4, C1QTNF1, SPATA17, ANO2, CNKSR3, ST3GAL6, NREP, CCR2, PEX5L, SLCO3A1, ADHFE1, KCND3, JCAD, MATK, DPP10, GPD2, ARL3, FGF1, ITGA3, FTO, CRTAM, CATIP, MMP8, SBF2, ZNF462, RAB21, SRXN1, OSBPL6, OR2L13, FAM13C, SSPN, PTK2B, VXN, OSBPL3, KRT1, REPIN1, ANKRD55, MAN1C1, ATF7IP, ADCY2, PLD2, RIPOR1, SPATA31H1, SEC14L3, LY6G5B, C8orf34, SNCAIP, CREB5, C1QTNF12, APOBEC3H, RIPOR3, AMPD2, SNTG2, NRXN1, DARS1, AKAP13, UBE2E2, CCDC6, IL12A, IGFN1, ODF4, TRIM2, RCOR3, CYP27C1, PGD, TCOF1, S100A7, PTGS2, KLF12, PLEKHA7, CMIP, EPM2AIP1, OTOR, PBX1, FHOD3, RPH3AL, OR56A5, BATF, NMNAT3, FLNB, HDAC4, PRICKLE3, ATPAF2, TAGLN2, PDLIM4, VAX2, RPS6KA4, ABI3BP, PALM2AKAP2, CD84, FITM1, SLFN12L, CTLA4, OR1G1, SLC43A2, CCDC74A, WWC1, CLIP4, TRIM23, EPOP, PCM1, VSTM4, TSPAN1, DHX8, TAF4, ACSM6, RAD50, PIEZO1, SLIT1, PRKCA, AGPAT2, GABRA6, LDB2, AHI1, LYPD6B, POLR2B, KLHDC7B, BCL3, SPATA16, NKAIN2, MSI2, HOGA1, TRERF1, GALNT14, MTRF1L, KCNQ1, PRRC2C, LILRA2, HEG1, TP53I11, HIF1A, LRIG1, PLCH2, PTPN9, NOXO1, KLRD1, CA1, GRAMD4, SIDT2, MAP1LC3BP1, PARD3B, TRIM32, PPP3CA, NRCAM, TMEM106B, EEIG1, GLRA1, GABRA3, ERVH48-1, TBCD, PALMD, CAMTA1, PMEPA1, INA, HDAC9, CLCNKB, MSMB, FANCL, PLCH1, L3MBTL4, SNCG, SUCNR1, PHACTR4, LTBP3, LIFR, METAP1D, TRMT6, TIPE3, FAM3D, GAPDH, ATRNL1, RCAN2, DNAH9, LCE1E, AKR1E2, PTGR3, IGSF23, RAD52, ANKRD66, PDE7B, ZBTB7C, CAV3, CDCA7L, TNNI3K, STARD7, RAMP1, OIT3, CHRNA5, SRD5A2, AOAH, COLEC11, DSE, CAMSAP2, USH1C, FBXO42, ME1, GJC3, QTMAN, CACNA1F, SH3TC1, OR52N1, CD276, DCAF8, ACTR3B, HTT, NRXN3, HR, MAML2, ANKS1A, NDRG1, PLA2G4E, F9, EXD2, TBL1X, TAGLN3, IQGAP3, PLCZ1, ASS1, ARHGAP26, GRB10, KRT6A, ISL2, SACK1H, MPEG1, SATB1, MLLT3, GJA4, LDB3, MYL10, ANK3, FBLN2, DOCK4, SAMD12, SFPQ, MLXIP, SEC24D, CSNK2A1, MRPS27, LEF1, TACC3, GNAS, NANOG, ABCC12, ABCA6, ECI1, STON2, ADGRG6, NBN, TBC1D1, OR2G6, CDK14, DMBX1, PACRG, PGAM5, CAB39L, CNTNAP2, TMEM44, ZNF609, GOLGA3, OR2B6, TTLL3, KLHDC8A, SYCP1, GPX6, PADI3, LAG3, SLC5A2, ANXA10, LRRC43, LASP1, PODN, PI3, C22orf42, CCDC171, UCMA, USP28, NR1D2, IGHMBP2, STIM2, SSBP3, OSTCP2, CFAP221, ZNF407, BTN3A3, CLDN10, RBM5, FAM222B, SERPINB10, PRF1, PTH1R, KCNH2, BTNL8, AKAP7, KCNK5, TMPRSS11E, PARP14, VKORC1L1, KCNA2, CCDC85C, CD47, MSC, TNNT3, TSPAN33, ADGRG1, TAFA3, GUCY1B1, RAPGEF5, NSG2, TKT, CD14, FCSK, MAG, GDPD3, QSOX1, MED12L, VGLL4, ASTN2, CREB3L2, DAAM1, CCDC196, CCDC86, THEMIS2, OR2G2, FABP5, CELF4, VRTN, DMBT1, NR6A1, TIE1, IRF9, ERVK3-1, RNF207, SLC15A4, HGSNAT, VWC2, MAGI2, RPH3A, MYLK, AKT2, SLC9C2, PDGFC, CLINT1, USP20, CACNA1C, ZBTB35, TRIM15, SHANK2, ZBTB32, TXNDC15, TIGIT, TMEM247, TLK1, CERS3, CGGBP1, PPP2R2C, PRDM10, NR5A1, PIEZO2, ERICH1, MCF2L, GNG4, PRSS50, GDPD5, IL9, PTAFR, VWA5B1, PIGV, NOL12, CCDC138, SPATA13, MYL7, APC, UBASH3A, IRF1, WIPI1, COL6A5, SPTBN1, PSMB1, MAML3, WAPL, VIPR1, RALGAPB, CCDC149, CFAP46, CDSN, CYP3A43, CPSF3, KRT80, PITPNM2, ADD1, PUS10, TBC1D2B, DGKB, CPED1, SEMA4A, FGD5, CLCA2, MOG, CEP126, PSORS1C1, SPG7, RFTN1, MCM6, TRPM7, OSMR, RFX5, NMNAT2, E2F6, LAMA3, GRM4, RUNX3, ATXN1, STX18, PID1, SCYL3, YEATS2, NUDT14, DACT1, IL25, RRAGC, SND1, CDHR5, RRAGD, AHCYL2, UNC93A, EXTL3, SMARCA2, NR3C2, CD81, NIBAN1, C1QTNF4, BGN, TOGARAM2, CTXN3, IRF8, PIP5K1A, SAMD3, USP2, KRTAP5-4, NBEA, FAM174B, RTN1, ZNF286A, FRMD4A, LAMC2, NRP1, SYCE3, IGL, MRC2, DUSP15, BRF2, CRABP2, CD27, TMEM63A, TRIM50, PIWIL3, CRHR2, GALNT15, AQP6, FAM120B, PSD2, KANSL1, MYH15, FOXO3, OPN4, FCMR, KCNN2, MBL2, HHEX, SLC44A4, KAZN, MYH10, HAS3, RP1, NBL1, LMNB2, STK17A, ARNT2, TNMD, C16orf89, SLAMF7, CCDC57, CAD, IL36RN, CHST15, DYNC1H1, MTERF3, WFDC3, MED22, NEDD4L, CHSY1, TMEM174, FAM9A, MASP1, RHOU, OTUD7A, SLC20A2, GAS7, MVB12B, KRTAP4-3, MFAP3L, CNMD, MAP1B, EIPR1, APBA2, ENPP2, IL16, WEE1, UBE2S, NMT2, MTSS1, SGIP1, RPTOR, GCA, NKG7, OR6P1, TJP2, UBQLN3, AGTR1, NXPE2, MICA, OR5D18, LMTK3, GZMH, SUB1, SLC22A7, GPIHBP1, CLEC2B, GPBP1L1, CFAP74, GABBR1, RPS8, ADGRG2, GYG1, ISX, BUD23, CNKSR1, LHX5, CNR1, SMIM20, CACUL1, CDKN2A, ITGB4, CD300C, FTSJ1, CD4, MICOS10, PITPNB, SLC15A3, SULF1, SMCO1, CCDC40, AKAP9, PRRT3, EPHX2, LYZL1, DOK3, U2SURP, DEFB134, SFT2D3, RNF112, VPS13D, THG1L, ASIC4, NLRC5, KATNAL2, CHST12, DNAJB6, BIN3, CDV3, ANTXR2, TRPV2, FAM107B, SSUH2, HK3, ZC3H3, TNNT2, BICC1, ADCY5, DAB1, CENPE, NDE1, TMEM11, PTDSS2, CCDC78, ZNF184, GPS2, ALB, BMPER, MOB3A, GABRE, RPL17, CACNA2D4, ODAM, IL6ST, PPFIA3, SOCS1, CYP46A1, SLC2A1, DACT3, OLFM1, SLC24A3, ELAPOR2, FXYD4, ANKRD31, FOXA3, SPRR1B, TBCEL, WNK2, KIF25, LRP6, FGF8, SPEG, ACRBP, UCHL1, LYZL6, CCR3, PDZRN4, CYYR1, TUT1, BIRC2, TAS1R2, RBMXL2, GLI2, LRRK1, TG, BDNF, RIOX2, PCMT1, RPTN, ACSF2, ATP8B2, TREM1, PHACTR3, RPS15A, SPTBN2, RBM18, MAPRE3, NPFFR1, PDGFA, SMARCD3, ZC3H14, ADTRP, DISP3, C6orf15, CSF2RA, CHI3L1, NMUR1, ARHGAP45, INHBB, CCR6, PRAG1, KRABD3, OCIAD1, KIF1A, TRAPPC9, HMHB1, SLC6A13, PDZRN3, SLC12A8, GP9, UBE2L3, TMEM72, AGTPBP1, TSPAN4, CAPN9, TLE4, ABCB4, ASPH, SLC7A11, AKR1B1, TYW3, ITGA9, RNPEPL1, EFNB1, MUC4, EED, SLAMF8, CAMKK1, MDFIC, R3HDML, RPL37A, MLC1, CEMIP, MAOA, TPD52L1, IQGAP1, GFI1, TOR3A, STIM1, HRCT1, MAGEB1, KCNH8, ULBP3, ABLIM3, EPHB4, SACK1G, TTPAL, CHRNA2, DYSF, GALNT18, GRB7, WHR1, CYP4A11, IPO8, OR2H2, EPSTI1, DOCK5, CACNB4, ARAP1, EPAS1, TBX20, NANOGNB, JPT1, ADAMTS2, RPL15, BPIFB4, GPER1, LCE1C, SEC23IP, CARD10, STMN1, CERK, MYO10, LPGAT1, TREM2, TEX44, ARL2, BICD1, WFDC5, SNAP47, MRPL40, MAST2, SMARCC1, EXOC3, OR2J2, TANGO2, TMC6, CHD7, APLP2, QTRT1, PTPRU, OLFML2B, KCNK17, SUMF1, CREBBP, HSPA6, SALL3, SH2D2A, THSD7A, SPRYD4, SLC2A5, CAND2, LHCGR, CALD1, USP18, SERPING1, DGKG, ANGPTL2, PDZK1IP1, LIX1, DNAH11, TGFBR1, SLC6A12, NPHP1

Column: 41598_2021_2463_MOESM5_ESM.xlsx-DMR_LTNP-Unnamed_1
Caption: the lowest number. Out of the 11,299 DMR, virologic failures and EC accounted for **4**  Supplementary Information 5
Genes (1012): RPL3, LHX3, CPNE6, MYOM2, TRIM29, CCAR2, STK25, GEM, ENPEP, NINJ2, GPBP1L1, CDH23, VPS8, FARP2, SLC66A1, CKMT2, FAM167A, EFHB, KCNIP1, GRM4, FAM13C, VIPR1, PAG1, SLC6A3, RCCD1, TIGIT, MYOF, MS4A3, BRF2, CFLAR, POLR1E, TXNDC15, VWA5B2, SCG2, YEATS2, LAMB4, GTPBP4, SPEM2, GPER1, TGFBR1, LCE1C, SBSPON, TBC1D16, STK32B, CREB5, F3, CASP7, ADAP2, AKAP12, TRPV2, AP3B1, RAF1, CELSR3, ASAP3, C19orf12, FGF23, SLC60A1, ARSL, DNMBP, DYNC1I1, MYO18A, EPHB1, MAML3, CDC42SE2, IGSF3, DRC11, TMEM200A, TRIM31, RWDD4, CA12, PPP1R17, NABP1, MYOC, PLOD2, AACS, CRISPLD1, CELA2A, C4orf51, TMSB10, PDZRN3, WNT2B, ZNF146, RAB36, OR52B4, EPHB3, SARDH, DST, MT1X, ABCA13, LHCGR, PDE4B, IL17RB, AIFM2, CHKB, NOP14, MUC12, UBP1, TMBIM1, DLG2, RFFL, NRP2, CYP24A1, MAP4K4, CDH8, ZNF76, SEC16B, WSB2, KIAA1217, KCNH7, ASS1, CTLA4, PCMTD2, CBFA2T3, AOAH, KRT85, ACCS, NDRG2, PGF, UCMA, HAGH, FRMD4A, IGF1R, TEX44, IGHMBP2, KLF15, MYH7B, TOGARAM2, GALNT13, KRT6A, TFCP2L1, TMEM272, SLC52A3, SH2D2A, PSD3, OR10X1, MAP3K21, CREM, OR6B3, GP2, CHRNA2, TRIO, HOGA1, HK1, ACOX3, SFRP1, CLDN24, CDCP1, CYP2D6, SPEM1, FAM110B, KCNN3, CLU, CLEC5A, SMIM38, CYRIA, ADGRB2, NASP, CHI3L1, RCAN2, KIF1B, KLHL30, NAMPT, RPTN, RSPO3, SNAP47, ADCY5, PPFIBP2, STAC2, COLGALT2, OSBPL10, PKHD1L1, SLC12A5, TRAPPC3, EBF4, OR10G2, FLNA, TDRD1, PERCC1, IRF2BP1, KDM3B, GPATCH2, GUCY1B1, GALK2, ALCAM, ADAMTSL2, SUMF1, SLC17A3, POU2F3, B3GALNT2, GPR183, ADHFE1, TEKT5, C20orf204, CAMK2B, LRMDA, NCAM1, FILIP1, POLG, DCAF8, OSBPL6, AMER3, KCNMB3, RNPC3, SLAIN1, CTDSPL, SFXN1, HDAC11, ATP5MC3, PADI4, CARS1, SLC25A27, UBTF, GDF7, ADGRB1, NSG1, ACTC1, RARA, ABLIM2, DNAJC6, DCP1A, INPP4B, CC2D2A, HTR3D, DYRK4, KCNE3, AKT2, EIF3E, UBE2B, LUZP2, CLDN16, WDR46, ZNF385D, OR2L3, FADS2, ANKRD66, FIBIN, KCNAB2, DPYS, MEPE, FBXO42, BNIP5, ANXA10, PTH1R, WDR64, TMC5, ARHGAP39, CYP11B1, LRRK1, TRIM40, RAI14, SEPTIN12, FGFBP1, ZC3H12D, MGAT5B, KIT, PNPLA1, NQO2, MGLL, LRTM1, DDO, FCAMR, TM4SF20, MUC21, STK10, DNAH10, PUS10, EXOC3, RASSF2, BTBD7, PRUNE2, CSF2RA, PAX5, ZFHX3, NSG2, NCAN, MAP3K6, PLXNA2, STK40, P2RX6, DAB2IP, CCM2, STPG1, CCDC47, NLRC5, NEDD4L, FAM149B1, PRKD1, SLC2A1, BUB1B, KIF1A, CLDN4, PDHX, NOS1AP, GLI2, CDSN, KRT83, DGKK, RANBP3L, CORO2B, COL14A1, SLC35E4, ATP8B1, ATXN7L1, SORBS3, PPP1R1C, PABPC4, CENPC, NFASC, DDC, FBLN2, ZNF516, NANOG, ZNF773, RPA1, RCOR3, TEKT3, PLXDC2, KCNV1, FPR2, CRB2, FSIP1, OR2T1, LDB2, SHMT2, CPLX4, SPATA18, BBS1, KCNQ1, PMPCA, PDE6B, MUC22, PID1, SYNGAP1, OAZ2, EIF5, DCSTAMP, SLC7A13, HDDC2, IQANK1, BRD2, PGR, CFAP97D1, NID2, DOK2, DACT1, ZKSCAN1, FAM9A, FGF16, PI3, KLHL6, TRIM8, MDM4, CCDC86, SOBP, LECT2, CLEC19A, EGFR, CTDP1, PRKCB, CACNA2D1, OR6B1, MYOZ3, PADI2, SLC9A2, ANK3, FGFBP2, CUL3, PHLDB2, PTAFR, SMIM20, TMC6, PKM, VAPB, MCC, GRIP1, SYNPO2, SLC20A2, TRAF3, REN, EIF5B, CFAP99, CLEC16A, TMCO4, KRTAP19-8, WIPI1, UBL4B, GABBR2, MATN2, MYL3, DLG4, FAAH, GPR35, CHST13, RNF220, TNMD, TRAF2, GDPD4, HACD3, SPZ1, CCN1, REEP3, AMZ1, MMP8, KANSL1, DENND3, SIVA1, GC, LEMD1, ROR2, RPL17, SERPING1, ZEB2, CD8A, CAPN2, PTK2B, BTNL8, BAALC, TREX1, PRKG1, SMYD3, APOA5, AJUBA, XRCC2, ADCY2, ERICH5, MINDY1, GALNT15, PPM1H, BOK, PAX9, ABCC12, TMX3, PPIA, SH3BP5L, PCSK6, WNT5B, CYP3A5, PIK3R6, SUN3, SERINC2, C2CD3, KRTAP4-3, TAGLN3, SPEF2, DAB1, EED, SLC17A9, IL2RB, LAMA4, DYSF, FLOT1, RHBDF1, MTARC1, P2RY6, DUSP8, KIF2A, MTUS1, SHANK2, GRID2, KCNIP3, MAPK8IP2, IGSF23, OR52P1, ANK2, GPAM, ADAMTS8, TEX13B, AGAP1, PHACTR4, PSMC3, BAG3, ZC2HC1B, PLA2G5, RBPMS, ERAS, TMEM161B, SOX6, AGAP3, LSP1, TAS2R5, EDN1, SHH, CAPN8, RXRA, ACOT12, SDK1, KDR, KCNK17, VWA3B, SPMAP2L, GRAMD1B, IAPP, CDH18, GCNT4, ADGRF1, QTRT1, EPHA2, CHST15, TAP1, CWF19L1, RAB27B, FBP1, WASF3, IL36G, CLXN, NME9, FECH, ADAM33, MACF1, MBL2, OR2W3, BCL11A, ACAA2, PIMREG, TRPS1, C1orf116, LOC728743, CACNA2D4, TTN, LRRFIP1, SLAMF8, TSPAN18, FANK1, NKAIN4, LPP, ZBTB17, ODF1, CPXM2, CIBAR2, RHOU, SLC6A13, EPB41L2, PINK1, WAPL, FRMD4B, HK3, KCNB1, RPS8, PLD6, LPGAT1, OTOG, TCF4, CYP1A2, PAXX, TRPC7, CYTIP, EPHA1, COL1A1, TENM2, FGF1, ART3, RNF217, SYBU, ARSG, KALRN, IL1R1, GSTO2, AXDND1, ZGRF1, CADPS, CPQ, DPP4, SRXN1, FZD2, NRCAM, NTN1, SMG6, ENDOV, KCNMB4, CUL9, YJEFN3, SLC7A11, ERBB3, WDR37, DTX4, SLCO1C1, THSD7A, MDGA1, SLC5A6, MARCKSL1, SEMA3D, WNT8A, SLC22A5, KLHL31, MCTP2, CCR5, DLGAP5, ZBTB35, FREM3, ADAM9, MYO1B, ZFP2, ADAMTS14, RRBP1, ADAM12, ELN, XPC, MGAM2, PROK1, GREB1, IL25, NCF4, IL22, LIFR, BTN2A2, GPR55, SYT8, PUF60, ZNF385B, EDDM3B, GRAMD4, KIAA2012, CDK11A, POU6F2, CYP4A11, DEFB1, C1QTNF12, KSR2, UBQLN3, HHLA2, TGFBI, ADPRH, KRABD3, FSTL4, ZDHHC14, TMEM177, TNS1, MAST2, ATRNL1, BRD1, SLC44A4, SDK2, PRAME, NMNAT3, USP24, LRP2, SPATA13, ITPR3, CRIP2, CIMIP2C, NT5C1A, ACSL1, POLE, PLA2G7, EBF1, GPR156, C9orf78, ISG20, KAT5, HCRTR1, FHAD1, CLIP2, ZSWIM2, ERCC5, KRTAP13-4, CRYBB2, EGLN3, EPHX2, KCTD21, RET, OR14A2, CCDC6, CA1, PDE11A, PPFIA1, SATB1, PLCH2, STK36, IFFO2, RDM1, RTN4IP1, BMPER, TCP11, SH3BP4, SP3, TREM2, EML1, ADGRG2, MROH7, UTS2B, MS4A10, OR10R2, PLD4, MICALL2, FCHSD1, TRPM1, FXR1, TCERG1, PHTF1, VXN, TMC1, PLSCR2, C16orf89, MYOCD, GALNTL5, CPED1, MUC5B, QPCT, PDGFC, RAPGEF4, RERG, MIIP, RNF32, PDHA1, MOB3B, ADGRV1, CELF4, FHL3, CERK, EXOC4, RNF212B, DENND2B, WNT7B, LSAMP, CNKSR1, OR10K1, MRFAP1L2, NCKAP5L, UGT2A1, DNAH17, RUNX1, SH3RF2, UVRAG, ZNF217, NKG7, TMEM247, SPG21, PLXND1, TRIM50, FN1, STMN2, CIITA, COPG1, GPC5, SLCO5A1, C4BPB, RAET1E, FOXL1, SERINC5, CAV3, GZMH, ENTPD8, PAK1, ADGRA1, XRRA1, MBNL2, HEXB, XYLT1, GAL3ST1, HORMAD1, TMCO5A, NRG1, FOXO3, RPTOR, KLF12, ADRB3, TMEM40, NPR3, GSN, FMN2, CHRNA5, ARHGEF10L, PKD1L1, CSAD, CDK14, ANKMY1, CYP4B1, SCHIP1, REPIN1, DIP2C, ATP8B4, UBR3, HMGCLL1, RPH3AL, PPP2R2C, COL5A1, SPATA19, PRDM16, PRND, AOX1, SIK3, ATXN1, OLR1, HLA-DQA1, AKR1C1, PCSK5, SHISA9, SEMA5A, TNNT2, LRRC4B, MYL10, ZFAT, PROKR2, SLC25A30, SORCS1, PRRT3, GSDMC, ZNF333, N4BP2L1, SLC26A9, HIF3A, DENND2D, CCNL1, RGS6, KCNB2, VAT1L, TENM4, FRAS1, DAGLB, ATF7IP, ATP6V1B1, PDIA6, CALCB, RSPO1, MORC4, AUTS2, PDE10A, RPS9, PARP4, ZNF316, THOC2, BCKDK, AP2A2, NDST1, PLCG2, ME1, BEND7, NOS3, BCAR1, XYLB, ISX, JAK3, EPAS1, ITGAL, DIS3L2, SURF4, ANK1, CNPY4, HERC2, BAHCC1, CADM1, SLC9C2, SMARCD3, ADGRA2, HLA-DQB1, RPP38, STUM, STAT6, OR5D18, AGPAT2, EHBP1L1, TBX20, FGFR3, STMN1, MAN1C1, MYO10, WFDC13, SOST, ANKRD2, ANKDD1A, LAYN, INSC, LARP1, PSMB9, RNF130, UBE2S, C6, ZFHX2, EFR3B, UGT1A4, CNTNAP2, KDM4C, DEUP1, TCF12, SEPTIN2, ABLIM1, APOA4, CBLL2, SH3TC2, RAB32, TLN2, CACNB2, OCLN, CFAP97D2, SOX5, OPN4, DLX4, CATSPER4, MRAP2, IFT27, MAN2B2, OR2T3, HLA-DRA, MED10, OTOR, HTR3B, NCEH1, CHRD, NECAB1, ALDH8A1, COL23A1, CCR3, PFKFB3, ITIH5, NAV1, LAG3, MAPRE3, HOXA3, DUOX2, SH3PXD2A, SYNJ1, GPX6, OOSP4A, PLXNA1, SLC22A23, PMP22, OR8G1, DNAH5, CYTH2, DCST2, STK17B, ANO1, IGFBPL1, LCTL, KCNK9, PACSIN2, IGSF5, CDKL1, CRHR2, TMEM176B, TNFRSF14, NTNG1, CLCN4, TMED7-TICAM2, RGS13, CAPN14, ARNT2, USP37, SLIT3, MICA, PPP1R2C, BOD1L1, MRPL1, RGS14, S100A7, PODN, CTNNA1, EPHB2, ASB18, KCNN2, RAB35, ADGRD1, TSPAN1, LRRN3, CDH16, PTPRF, SLC39A12, CCDC136, GCLC, RPS4X, TMEM132B, LPCAT1, TNIP2, PPP2R2A, LCE1F, SCNN1A, BRPF3, CDC5L, COL11A2, F11R, SLC22A7, BHMT2, LARGE1, MKKS, TGFA, PPP2R5D, TBX21, VWA5A, CD276, GAS7, KITLG, SLC24A4, IPO8, PTGR3, OR2H2, ABCC3, OFD1, SNTG2, OR52N2, NAP1L5, IQSEC1, CARS2, ETV5, NFIB, DDRGK1, ZNF549, PDZD2, FBXO31, OR56B1, NAV2, GAPVD1, HDAC4, LRP1B, VGLL4, MCF2L, TMOD1, CD81, CHCHD6, PAK2, LYG2, PDE1A, ATPAF1
